Paper: PMC10776581 (part 1 of 2)
Source: Rummagene, which extracts columns of genes from supplementary tables. Genes are given as human symbols even where the study used another organism, and not in the table's order.

Column: 41467_2023_44387_MOESM4_ESM.xlsx-Fig_3a-Unnamed_6; 41467_2023_44387_MOESM4_ESM.xlsx-Fig_3a-Unnamed_17; 41467_2023_44387_MOESM4_ESM.xlsx-Fig_3a-Unnamed_28; 41467_2023_44387_MOESM4_ESM.xlsx-Fig_3b-Unnamed_6; 41467_2023_44387_MOESM4_ESM.xlsx-Fig_4d-Unnamed_6; and 9 more
Caption: Source Data
Genes (10): HBA1, HBA2, HBB, HBD, HBE1, HBG1, HBG2, HBM, HBQ1, HBZ

Column: 41467_2023_44387_MOESM4_ESM.xlsx-Fig_3c-FeatureName_Gene
Caption: Source Data
Genes (2083): ABCB1, ABCB4, ABHD12, ABHD15, ABHD17C, ABI3, ABLIM1, ABR, ACAT2, ACOX2, ACP5, ACSF3, ACSL1, ACSM3, ACTL6A, ACVR1B, ACY3, ADA2, ADAM19, ADAM28, ADAM8, ADAMTS2, ADAP2, ADGRG1, ADGRG3, ADGRG5, ADGRL2, ADISSP, ADORA2A, ADPRS, AEBP1, AFTPH, AGAP4, AGGF1, AGO2, AGPAT4, AGPAT5, AGTRAP, AHI1, AHNAK, AHR, AHSA1, AHSP, AK6, AKAP5, AKNA, AKT3, ALAS2, ALDH1A1, ALDH2, ALDH7A1, ALOX15B, ALOX5, ALS2, AMHR2, AMN, AMPD3, ANAPC10, ANGPT1, ANK1, ANKDD1A, ANKRD22, ANKRD26, ANKRD28, ANKRD37, ANKS1A, ANLN, ANTXR2, ANXA1, ANXA2, ANXA3, ANXA4, AP1S1, AP1S2, AP5Z1, APOBEC3A, APOBEC3G, APOL2, APOL3, APOL6, APOLD1, AQP3, AQP9, AQR, ARC, AREG, ARF5, ARFIP2, ARFRP1, ARHGAP17, ARHGAP22, ARHGAP24, ARHGAP25, ARHGAP29, ARHGAP30, ARHGEF2, ARHGEF40, ARID5A, ARIH1, ARL11, ARL13B, ARL2, ARL4A, ARMC1, ARMCX1, ARRDC4, ARV1, ASB2, ASB9, ASCL2, ASF1A, ASF1B, ASGR1, ASGR2, ASPH, ASS1, ATAD1, ATAD2, ATF1, ATG10, ATG4C, ATOSA, ATP10D, ATP1B1, ATP5MGL, ATP6V1E1, ATP8B4, ATXN2, AURKB, AUTS2, AVP, AZU1, B3GNT7, B4GALT5, BAALC, BACE1, BACH2, BAIAP3, BANK1, BARD1, BASP1, BATF, BAZ1A, BCL11A, BCL2, BCL2A1, BCL2L1, BCL2L11, BCL3, BCL6, BCL7A, BCL9L, BDH2, BEND5, BET1, BEX1, BICC1, BICD1, BICDL1, BIRC5, BKGD, BLK, BLNK, BLVRB, BMF, BNIP3, BNIP3L, BPGM, BPI, BRCA1, BRCA2, BRD4, BRD8, BRF1, BRIP1, BSG, BSPRY, BST2, BTBD19, BTG3, BTK, BTN2A1, BTN2A2, C11orf96, C14orf119, C16orf54, C19orf25, C1QA, C1QTNF4, C1orf115, C1orf162, C1orf21, C1orf35, C21orf58, C3AR1, C5AR1, C6orf47, C8orf82, C9orf85, CA1, CA5B, CA8, CACNA1A, CACNA2D3, CALCRL, CALML4, CALN1, CAMK4, CAPG, CARMIL1, CARS1, CARS2, CASP3, CASP6, CASP8, CASP8AP2, CASS4, CAVIN1, CBFA2T2, CBFA2T3, CBLB, CBX6, CCDC102A, CCDC127, CCDC137, CCDC181, CCDC191, CCDC32, CCDC34, CCDC50, CCDC51, CCDC6, CCDC71, CCL2, CCL3, CCL3L1, CCL4, CCL4L2, CCL5, CCM2, CCN2, CCNA2, CCNE2, CCNF, CCR1, CCR2, CCR5, CCR6, CCR7, CCRL2, CCSER2, CD14, CD163, CD177, CD180, CD19, CD1C, CD2, CD200, CD200R1, CD22, CD24, CD247, CD300A, CD300E, CD300LB, CD302, CD33, CD34, CD36, CD3D, CD3G, CD40, CD40LG, CD5, CD55, CD6, CD69, CD7, CD72, CD74, CD79A, CD79B, CD82, CD83, CD8A, CD9, CD96, CDA, CDC20, CDC25A, CDC27, CDC40, CDC42EP2, CDC42EP3, CDC6, CDCA3, CDCA5, CDH23, CDK1, CDK14, CDK2, CDK2AP2, CDK4, CDK6, CDKN2C, CEACAM1, CEACAM21, CEACAM4, CEBPA, CEBPD, CEBPE, CENPF, CENPQ, CENPU, CEP162, CEP19, CEP250, CEP295, CEP55, CEP78, CERCAM, CERK, CES1, CETN3, CFH, CFL2, CH25H, CHLSN, CHM, CHML, CHRM3, CHST12, CHST15, CHSY1, CIB1, CIITA, CIP2A, CISH, CITED4, CKAP2, CKAP4, CLASP1, CLCN4, CLDN10, CLDN15, CLDN5, CLDND1, CLEC10A, CLEC11A, CLEC12A, CLEC17A, CLEC2B, CLEC2D, CLEC4A, CLEC4C, CLEC4D, CLEC4E, CLEC5A, CLEC6A, CLEC9A, CLIC3, CLMB, CLSPN, CLU, CMC1, CMIP, CMPK2, CMTM8, CMTR2, CNFN, CNIH4, CNKSR3, CNOT3, CNOT6L, CNR2, CNRIP1, COBLL1, COG3, COL19A1, COPB2, CORO1C, CORO2B, CPA3, CPED1, CPM, CPNE5, CPOX, CPPED1, CPT2, CPTP, CPXM1, CR1L, CREB5, CREM, CRHBP, CRIP1, CRIP3, CRLF3, CRTAP, CRTC2, CSF1, CSF1R, CSF3R, CSK, CSNK1G2, CSNK2A3, CST3, CST7, CSTA, CSTF2T, CTAGE1, CTDP1, CTLA4, CTNNA1, CTR9, CTSG, CTSL, CTSS, CTSZ, CUL1, CWC22, CX3CR1, CXADR, CXCL1, CXCL16, CXCL2, CXCL8, CXCR1, CXCR2, CXCR3, CXCR5, CXXC1, CXXC5, CYB561A3, CYB5B, CYBB, CYBRD1, CYGB, CYP19A1, CYP1B1, CYP27A1, CYP2S1, CYSTM1, CYTH3, CYTL1, CYYR1, CZIB, DAAM2, DAB2, DACH1, DACT1, DAPP1, DAXX, DBNDD1, DBNDD2, DBP, DBT, DCAF12, DCK, DCTN6, DCUN1D3, DDAH2, DDI2, DDIAS, DDX23, DDX56, DEF6, DEF8, DEGS1, DENND2D, DENND5B, DEPTOR, DERL2, DERL3, DES, DFFB, DGAT2, DGCR2, DHCR24, DHRS13, DHRS3, DHRS9, DHX36, DIAPH2, DIPK1B, DIS3L, DKC1, DLG5, DLGAP2, DMTN, DNAJB11, DNAJC12, DNAJC17, DNAJC5, DNAJC9, DNASE1, DNASE1L3, DNASE2, DNTTIP1, DOK2, DOK7, DOP1A, DPCD, DPF3, DPM1, DPP4, DPYD, DPYSL2, DPYSL4, DSG2, DST, DTL, DTX1, DUSP1, DUSP10, DUSP15, DUSP16, DUSP2, DUSP23, DUSP4, DUSP6, DUSP8, DYNC1LI2, DYNLL1, DYNLT5, DYRK2, E2F5, E2F7, E2F8, EAF2, EBF1, EBI3, ECI2, ECSCR, ECT2, EDARADD, EED, EEF1AKMT4, EEIG1, EGFL7, EGFL8, EGR1, EGR3, EHD2, EIF2S3B, EIF4E3, EIF5AL1, ELAPOR2, ELK3, ELL2, ELMO1, ELMO2, ELMOD2, ELOVL6, EMC2, EMCN, EMID1, ENG, ENPP4, ENTPD1, ENTPD7, EOGT, EOMES, EPB41L3, EPB42, EPGN, EPHA4, EPSTI1, ERAP2, ERCC1, ERCC4, EREG, ERG, ERLIN1, ESPL1, ESRRA, ETS2, ETV5, EVA1B, EVI2B, EXO1, EXOSC4, EXOSC7, F5, FADS1, FADS2, FADS3, FAF2, FAM107B, FAM110A, FAM111B, FAM114A2, FAM117A, FAM13A, FAM171A1, FAM174A, FAM177A1, FAM178B, FAM20C, FAM241A, FAM3C, FAM43A, FAM78A, FAM89A, FANCA, FANCE, FANCM, FAR2, FARSA, FAS, FASLG, FBN2, FBP1, FBXO32, FBXO34, FBXO38, FBXO41, FBXO5, FCAR, FCER1G, FCGR2B, FCGR3A, FCMR, FCN1, FCRL1, FCRL2, FCRL3, FCRL6, FCRLA, FECH, FEN1, FERRY3, FFAR2, FGD2, FGD3, FGD4, FGD5, FGFBP2, FGL2, FGR, FH, FHL1, FHL3, FICD, FKBP4, FKBP5, FLNB, FLT1, FLT3, FLVCR1, FMN1, FMNL3, FNBP1, FNTB, FOLR3, FOSL2, FOXM1, FOXO3, FOXRED2, FPR1, FPR2, FRAT2, FRMD4B, FRY, FSAF1, FSD1L, FUCA1, FURIN, FUT7, FXR2, FYN, G0S2, G6PD, GADD45B, GADD45G, GALK1, GALNT11, GALNTL6, GAPT, GARRE1, GAS2L1, GATA3, GATAD2B, GATM, GBE1, GBP1, GBP2, GBP4, GCA, GCC1, GCC2, GCH1, GCHFR, GCNT1, GCSH, GDF11, GDPGP1, GEMIN2, GEMIN5, GEN1, GFOD1, GFOD2, GGA2, GGH, GIGYF2, GIMAP1, GIMAP4, GIMAP5, GIMAP6, GIMAP7, GIMAP8, GIN1, GINS1, GINS2, GK, GK5, GLCCI1, GLI4, GLIPR1, GMNN, GMPR, GNAI1, GNB4, GNG11, GNG3, GNG7, GNLY, GOLGA2, GOLIM4, GOPC, GPATCH11, GPBAR1, GPD2, GPER1, GPR132, GPR155, GPR171, GPR18, GPR63, GPR82, GPR84, GPRIN3, GPT2, GPX7, GRAMD1A, GRAP, GRK2, GRK5, GRN, GSAP, GSN, GSTM3, GSTM4, GSTM5, GSTZ1, GTF2H4, GTF3C2, GTPBP10, GTPBP2, GTSE1, GUCY1A1, GYPB, GZMB, GZMH, GZMK, GZMM, H1-2, H1-4, H1-5, H2AC12, H2AC19, H2AC20, H2AC6, H2AX, H2AZ1, H2BC18, H2BC5, H3-5, H3C2, H3C4, HACD1, HAPLN3, HBEGF, HCK, HDAC9, HDGFL3, HDIP1, HEATR6, HELLS, HELZ2, HEMGN, HES1, HES4, HEXIM1, HEXIM2, HHEX, HIC1, HIF1A, HIF3A, HIP1, HIP1R, HIPK2, HIRA, HIVEP1, HIVEP2, HLA-DMA, HLA-DMB, HLA-DOB, HLA-DPA1, HLA-DPB1, HLA-DQA1, HLA-DQB1, HLA-DRA, HLA-DRB1, HLA-DRB5, HLA-F, HLF, HLX, HMG20A, HMGA2, HMGB2, HMGB3, HMGCR, HMGN5, HNRNPF, HOPX, HOXB3, HOXB4, HOXB5, HP, HPCAL1, HPDL, HPGDS, HRH2, HRK, HS3ST1, HS6ST1, HSD17B7, HSH2D, HSP90AA1, HSPA1A, HSPA2, HSPA5, HSPA8, HSPD1, HSPE1, HSPH1, HTR1F, HTR3A, HTRA4, HVCN1, HYKK, IBA57, ICA1L, ICAM4, ICOS, ID1, ID2, ID3, IER5L, IFI16, IFI30, IFI44L, IFIT1, IFIT1B, IFIT2, IFIT3, IFITM1, IFNAR2, IFNGR1, IFT38, IFTAP, IGF2BP2, IGFBP4, IGFBP7, IGLL1, IGSF6, IKBIP, IKBKB, IKZF3, IKZF4, IL10RB, IL13RA1, IL16, IL18, IL18R1, IL18RAP, IL1B, IL1R1, IL1R2, IL1RAP, IL21R, IL2RB, IL33R, IL3RA, IL5RA, IL7R, INAFM2, INIP, INKA1, INPP4A, INPP4B, INSIG1, INTS14, IPMK, IPO11, IRAG2, IRAK3, IRF2, IRF2BP2, IRS2, ITGA5, ITGA6, ITGAM, ITK, ITM2C, ITPKC, ITPRIPL1, IVNS1ABP, IWS1, JAG1, JCHAIN, JDP2, JKAMP, JMJD4, JMY, JOSD2, JPT2, JUP, KANSL3, KAT2A, KCNE1, KCNJ15, KCNK13, KCNK6, KCTD12, KCTD5, KDM4A, KDM5A, KDM6B, KDSR, KHDRBS2, KHNYN, KIAA0040, KIAA0513, KIAA0930, KIF11, KIF14, KIF15, KIF18A, KIF18B, KIF21B, KIFC1, KIFC3, KIR2DL1, KIR2DL3, KIR2DL4, KIR3DL1, KIT, KLC3, KLF1, KLF10, KLF4, KLF5, KLF6, KLF9, KLHL15, KLHL23, KLHL5, KLK1, KLRB1, KLRC1, KLRC2, KLRC3, KLRD1, KLRF1, KLRK1, KMO, KPNA5, KRABD4, KRABD5, KRAS, KRCC1, KRT81, KYNU, L1CAM, LACC1, LACTB2, LAIR1, LAIR2, LAMP5, LAPTM4B, LARS1, LAT, LAT2, LBH, LCK, LCN10, LCORL, LDHA, LDLR, LDLRAD3, LEO1, LFNG, LGALS1, LGALS2, LGALS3, LGALS9, LILRA1, LILRA4, LILRB1, LILRB2, LILRB3, LIMCH1, LIMD2, LIMK2, LIN52, LIN7A, LIPN, LIPT2, LMNA, LMNB1, LMO2, LPAR6, LPCAT1, LPIN1, LPL, LPXN, LRCH3, LRG1, LRIF1, LRIG1, LRMDA, LRP1, LRP5, LRR1, LRRC2, LRRC25, LRRC42, LRRC8D, LRRK2, LRRN3, LSM1, LTB, LTB4R, LXN, LY86, LYL1, LYSMD2, MACIR, MAD2L1, MAEA, MAFB, MAGED1, MALSU1, MAML1, MANF, MAOA, MAP1LC3A, MAP1LC3B2, MAP2K1, MAP2K6, MAP3K1, MAP3K19, MAP4K2, MAP7, MAPK12, MAPK14, MAPK7, MAPK9, MAPKAP1, MARCHF1, MARCHF7, MARCKS, MARVELD1, MAT2B, MBP, MCEMP1, MCM10, MCM2, MCM3, MCM4, MCM5, MCM6, MCM7, MCM8, MCMBP, MCTP1, MCTP2, MDC1, MECOM, MED11, MED13, MED18, MED8, MED9, MEF2C, MEGF9, MELK, MEST, METRNL, METTL13, MEX3B, MFAP1, MFGE8, MFNG, MFSD1, MFSD2B, MGA, MGAM, MGAT2, MGAT4A, MICAL2, MICAL3, MICU1, MILR1, MIMS2, MINPP1, MISP3, MITD1, MKI67, MLF2, MLH3, MLKL, MLYCD, MMP11, MMP28, MNDA, MOB3A, MORN3, MOSMO, MPEG1, MPO, MPP1, MRAS, MRC2, MRFAP1L1, MROH6, MRPL18, MRPL20, MRPL35, MRPL39, MRPL46, MRPS18A, MRPS18C, MRPS28, MRPS6, MRPS9, MS4A1, MS4A14, MS4A2, MS4A4A, MS4A6A, MS4A7, MSANTD2, MSH2, MSMO1, MSRB2, MSRB3, MT1E, MT1F, MT2A, MTF1, MTFP1, MTFR2, MTHFD1L, MTHFD2, MTHFR, MTHFS, MTMR1, MTMR11, MTOR, MTRFR, MTSS1, MUS81, MVD, MX1, MX2, MXD1, MXI1, MYADM, MYB, MYBL2, MYCL, MYCN, MYCT1, MYH10, MYL4, MYLIP, MYO10, MYO1C, MYO1F, MYOF, MYOM2, MZB1, NAA38, NAB2, NABP1, NACA2, NAMPT, NAP1L3, NARS2, NBEAL1, NBN, NBPF12, NCAPG, NCAPG2, NCAPH, NCF1, NCF2, NCF4, NCOA4, NCOA5, NCOR2, NDN, NDUFV2, NECTIN4, NEGR1, NEIL1, NEIL3, NELL2, NETO2, NF1, NFATC2, NFE2, NFE2L2, NFE2L3, NFKB2, NFKBIA, NFKBID, NHERF1, NHSL2, NIBAN1, NIBAN3, NID1, NINJ1, NIPAL3, NKAIN2, NKD1, NKG7, NLRC3, NLRC4, NLRP12, NME6, NMT1, NOC3L, NOD2, NOG, NOL8, NOP16, NOP56, NOTCH1, NOTCH2, NPAT, NPC2, NPL, NPPC, NPR3, NR2C2, NR4A1, NRARP, NRIP3, NSF, NSL1, NT5DC2, NT5DC3, NTHL1, NUDCD1, NUDT16, NUF2, NUP37, NUP62, NUP85, NUSAP1, NXPH4, NYNRIN, OAS2, OASL, OBI1, OCIAD2, OLAH, OLFM1, OLFML2B, OLIG1, OLR1, ORAI2, ORAI3, OSBPL1A, OSBPL8, OSM, P2RX5, P2RY1, P2RY13, P2RY6, P2RY8, PABPC3, PADI4, PAFAH2, PAG1, PAGR1, PAK4, PAQR8, PARP1, PARP14, PARP9, PASK, PAWR, PAX5, PCBD1, PCDH9, PCMT1, PCNA, PCNX1, PCNX4, PCSK5, PCYT2, PDCD1, PDCD4, PDCL, PDE3B, PDE4A, PDE4B, PDE4D, PDE6H, PDE7A, PDGFD, PDLIM1, PDSS1, PDZD11, PEA15, PEAK3, PECAM1, PEG3, PELI1, PER1, PEX11B, PFKFB3, PGBD2, PGLYRP1, PGM1, PHACTR1, PHF23, PHLDA1, PHOSPHO1, PHPT1, PICK1, PID1, PIGK, PIGX, PIK3AP1, PIK3CD, PIK3CG, PIK3IP1, PIK3R4, PIM2, PIP4P2, PIP5K1B, PKHD1L1, PKP2, PLA2G7, PLAAT4, PLBD1, PLCB1, PLD3, PLD4, PLEK, PLEKHA2, PLEKHA5, PLEKHF1, PLEKHO1, PLK1, PLK2, PLLP, PLRG1, PLSCR1, PMEPA1, PML, PNMT, PNOC, POC5, POGLUT3, POLA2, POLD3, POLE2, POLE4, POLQ, POLR1H, POLR3A, POMT1, POR, POU2AF1, POU2F2, POU3F1, PPAN, PPAT, PPCS, PPIL1, PPIL3, PPM1K, PPM1N, PPP1R12A, PPP1R14A, PPP1R16B, PPP1R2B, PPP1R35, PPP1R37, PPP2CB, PPP2R5C, PPP2R5D, PPP6R1, PPRC1, PRAG1, PRAM1, PRDM1, PRDX2, PRDX3, PREB, PRELID2, PRF1, PRH1, PRICKLE1, PRKCE, PRKCH, PRMT6, PROK2, PROM1, PRR14L, PRSS2, PRSS57, PRUNE1, PSAT1, PSD4, PSMB9, PSMC3IP, PSMC4, PSMG1, PSMG4, PSTPIP2, PTAFR, PTCRA, PTER, PTGDR, PTGDS, PTGER2, PTGIR, PTGS2, PTK2B, PTMS, PTPN12, PTPN14, PTPRE, PTX3, PURA, PWP2, PXDN, PXN, PYCARD, PYCR2, PYGM, PYHIN1, PYM1, QPCT, QRSL1, QSOX2, R3HDM2, RAB11FIP1, RAB20, RAB29, RAB31, RAB32, RAB33A, RAB3IP, RABGAP1, RAC3, RAD51, RAD51AP1, RAD51D, RAD54B, RAD54L, RALA, RALGPS2, RAMP1, RANBP3, RANGAP1, RAPGEF1, RAPGEF2, RAPGEF6, RARG, RARS1, RASA1, RASA2, RASA3, RASGEF1B, RASSF3, RASSF4, RBAK, RBBP8, RBM12, RBM12B, RBM42, RBM43, RBM47, RBM4B, RBP7, RBPMS, RDH11, RELB, RETN, RETREG3, RFC2, RFTN1, RGCC, RGS1, RGS12, RGS16, RGS2, RHBDF2, RHEX, RHOB, RHOC, RHOQ, RHOU, RIBC2, RIDA, RIOX1, RIPK1, RIPK3, RIPOR2, RMI1, RMI2, RNASE2, RNASEH2C, RNF135, RNF141, RNF144B, RNF149, RNF34, RNF41, RNF8, ROCK2, ROGDI, RORA, RP2, RPA2, RPAP2, RPL10L, RPP30, RPP40, RPS10-NUDT3, RPS4Y2, RRAS, RRM1, RRM2, RRM2B, RRP1, RRP36, RRS1, RSAD2, RSBN1L, RSPRY1, RTL8A, RTN1, RTN3, RUBCN, RUBCNL, RUNDC3A, RUNX2, RUNX3, RYBP, S100A11, S100A12, S100A4, S100A8, S100A9, S1PR1, S1PR5, SACM1L, SAMD1, SAMD9, SAMSN1, SANBR, SAP30, SART3, SASH1, SASH3, SAV1, SAXO6, SBNO2, SC5D, SCIMP, SCML1, SCN3A, SCN9A, SCOC, SCPEP1, SCRN3, SDF2L1, SEC23B, SECTM1, SELENBP1, SEMA4B, SEMA4C, SEMA6B, SEPHS2, SEPTIN11, SEPTIN9, SERPINA1, SERPINB10, SERPINB2, SERPINB9, SERPING1, SERPINI1, SERTAD1, SETD5, SETSIP, SETX, SFXN1, SGK1, SGMS2, SGO1, SGO2, SGSH, SH2B2, SH2D1A, SH2D1B, SH2D2A, SH2D3C, SH3BP5, SH3PXD2A, SH3TC1, SHANK3, SHCBP1, SHF, SHISAL2A, SHLD3, SHQ1, SIAH2, SIAH3, SIGLEC10, SIGLEC6, SIPA1, SIPA1L1, SIT1, SKAP2, SKI, SKIL, SLA, SLA2, SLAMF7, SLC11A1, SLC14A1, SLC16A3, SLC16A6, SLC1A3, SLC1A4, SLC22A15, SLC24A4, SLC25A24, SLC25A28, SLC25A37, SLC25A39, SLC26A2, SLC27A2, SLC2A3, SLC30A7, SLC36A4, SLC38A10, SLC38A5, SLC39A10, SLC39A13, SLC39A4, SLC40A1, SLC43A2, SLC43A3, SLC49A4, SLC4A1, SLC4A2, SLC5A3, SLC6A4, SLC6A8, SLC71A1, SLC7A11, SLC7A7, SLC8A1, SLC9A7, SLCO4A1, SLCO4C1, SLFN5, SMAD1, SMAD2, SMAD3, SMAD7, SMARCA1, SMARCAL1, SMC1A, SMC2, SMIM1, SMIM10, SMIM14, SMIM24, SMPD1, SNAI1, SNAPC1, SNAPIN, SNCA, SNRNP40, SNTB1, SNX19, SNX22, SNX7, SNX8, SNX9, SOCS1, SOCS2, SOD2, SOWAHD, SP140, SPART, SPATA6, SPATC1L, SPATS2L, SPC25, SPI1, SPIB, SPINK2, SPMIP7, SPOCK2, SPON1, SPON2, SPOP, SPSB2, SRBD1, SRC, SRGN, SRP54, SRPK2, SRPRA, SSH1, SSH2, ST3GAL1, ST3GAL5, ST6GAL1, ST6GALNAC1, ST6GALNAC4, ST7, ST8SIA6, STAC3, STAG2, STAT1, STIP1, STK38L, STK40, STMN1, STOM, STRADB, STX11, STX5, STX7, STX8, STXBP3, STXBP5, STXBP6, STYXL1, SULT1C4, SUN2, SURF6, SUSD3, SVOPL, SWAP70, SYCE2, SYK, SYN1, SYNRG, SYTL2, SYTL3, TADA2A, TAF1A, TAF4B, TAFA2, TAGAP, TALDO1, TAMALIN, TAMM41, TANK, TAP1, TARS3, TASP1, TBC1D32, TBC1D9, TBL1X, TBL1XR1, TBL2, TBL3, TBX21, TCAF2, TCEA3, TCEAL1, TCEAL3, TCF19, TCF4, TCF7, TCL1A, TCL1B, TCN2, TDRD9, TEDC1, TEDC2, TELO2, TESPA1, TEX30, TEX9, TFAP4, TFB1M, TFEC, TFF1, TFPI, TFR2, TGDS, TGFBI, TGFBR3, TGIF2, TGM2, THAP5, THBS1, THG1L, THRAP3, TIE1, TIFA, TIMM23, TIMP1, TIMP3, TIPE2, TIPE3, TIPIN, TK1, TLE1, TLR10, TLR4, TLR8, TLR9, TM4SF1, TM9SF1, TMCC2, TMCC3, TMEM109, TMEM134, TMEM141, TMEM156, TMEM176A, TMEM184C, TMEM185B, TMEM200A, TMEM204, TMEM208, TMEM216, TMEM220, TMEM223, TMEM35B, TMEM38B, TMEM45A, TMEM64, TMEM69, TMEM70, TMEM86A, TMEM91, TMIGD3, TMT1A, TNF, TNFAIP3, TNFAIP6, TNFAIP8, TNFRSF10D, TNFRSF12A, TNFRSF13B, TNFRSF18, TNFRSF1A, TNFRSF1B, TNFRSF25, TNFRSF4, TNFSF13B, TNFSF14, TNFSF8, TNNI2, TNNT1, TNNT2, TNRC6A, TNRC6C, TOB1, TOP1, TOP2A, TOR1A, TP53I11, TP53I3, TP53INP1, TPD52, TPM1, TPPP3, TPST1, TRABD, TRAF5, TRAFD1, TRAPPC3, TRAPPC6A, TRAPPC8, TREM1, TREML2, TRGC1, TRIB1, TRIM27, TRIM34, TRIM47, TRIM5, TRIM58, TRIM73, TRIP11, TRIP13, TRMT10B, TRMT13, TRMT1L, TRMT6, TRNP1, TRNT1, TRO, TRUB2, TSC22D1, TSC22D3, TSPAN13, TSPAN2, TSPYL5, TST, TTC33, TTC38, TTC4, TTC9, TTLL4, TUBB2A, TUBB3, TUBB6, TUBD1, TUSC1, TWNK, TXNDC5, TXNDC9, TXNIP, TYMS, TYROBP, UBASH3B, UBE2C, UBE2J2, UBE2T, UBE2V2, UBR7, UCHL1, UCK1, UCK2, UCP2, UFL1, UGCG, UHRF1, UNC50, UNG, UQCRHL, USF1, USP11, USP20, USP37, UTF1, UTP6, VAPB, VAV1, VAV2, VAV3, VCAN, VCL, VNN1, VOPP1, VPREB3, VPS25, VPS4A, VSIG10, VSIG4, WARS1, WDFY2, WDFY3, WDFY4, WDHD1, WDR13, WDR3, WDR55, WDR86, WDR89, WEE1, WHAMM, WIPF1, WLS, WRNIP1, XBP1, XCL1, XCL2, XIRP2, YARS1, YBX3, YES1, YIPF5, YJEFN3, YPEL1, YWHAH, ZAP70, ZBED3, ZBP1, ZBTB10, ZBTB16, ZBTB4, ZBTB8A, ZC3H13, ZCCHC14, ZCCHC3, ZDHHC1, ZDHHC13, ZEB1, ZEB2, ZFHX3, ZFP36L1, ZFP90, ZFYVE1, ZHX2, ZKSCAN1, ZMYM5, ZMYND19, ZNF143, ZNF148, ZNF16, ZNF181, ZNF200, ZNF217, ZNF22, ZNF223, ZNF224, ZNF322, ZNF362, ZNF367, ZNF383, ZNF404, ZNF420, ZNF441, ZNF445, ZNF45, ZNF48, ZNF486, ZNF487, ZNF502, ZNF521, ZNF530, ZNF550, ZNF554, ZNF566, ZNF576, ZNF583, ZNF608, ZNF625, ZNF655, ZNF660, ZNF672, ZNF703, ZNF75A, ZNF77, ZNF772, ZNF793, ZNF805, ZNF81, ZNF852, ZNF860, ZNF90, ZNF91, ZNRF1, ZSCAN16, ZSCAN18, ZSCAN21, ZSCAN32, ZSWIM4, ZSWIM6, ZWINT

Column: 41467_2023_44387_MOESM4_ESM.xlsx-Fig_3d-original_id; 41467_2023_44387_MOESM4_ESM.xlsx-Fig_3e-original_id; 41467_2023_44387_MOESM4_ESM.xlsx-Fig_3f-original_id; 41467_2023_44387_MOESM4_ESM.xlsx-Fig_3g-original_id
Caption: Source Data
Genes (1206): ABCB1, ABCB4, ABHD17C, ACAT2, ACOX2, ACSL1, ACTL6A, ACVR1B, ADA2, ADAM19, ADAMTS2, ADGRG1, ADGRG3, ADGRG5, ADGRL2, ADISSP, AEBP1, AFTPH, AGAP4, AGGF1, AGPAT4, AGPAT5, AGTRAP, AHNAK, AHR, AHSA1, AHSP, AK6, ALAS2, ALDH1A1, ALDH2, ALDH7A1, ALOX15B, ALS2, AMHR2, ANGPT1, ANKRD22, ANKRD26, ANKRD28, ANKRD37, ANKS1A, ANLN, ANXA1, ANXA3, ANXA4, AP1S1, AP1S2, APOBEC3A, APOBEC3G, APOLD1, AQP9, ARC, AREG, ARFIP2, ARHGAP22, ARHGAP29, ARHGEF40, ARID5A, ARIH1, ARL13B, ARL2, ARL4A, ARMC1, ARMCX1, ARV1, ASB9, ASF1A, ASF1B, ASPH, ATAD2, ATF1, ATG10, ATG4C, ATP1B1, ATP8B4, AURKB, AUTS2, AVP, AZU1, B4GALT5, BAALC, BACE1, BAIAP3, BARD1, BASP1, BATF, BAZ1A, BCL11A, BCL2, BCL2L1, BCL2L11, BCL3, BCL6, BDH2, BET1, BEX1, BICC1, BICD1, BLK, BLNK, BLVRB, BNIP3, BNIP3L, BPGM, BPI, BRCA1, BRCA2, BRD8, BRIP1, BSG, BSPRY, BTBD19, C11orf96, C14orf119, C1QTNF4, C1orf115, C1orf21, C21orf58, C3AR1, C5AR1, C8orf82, CA1, CA5B, CACNA2D3, CALCRL, CALN1, CARMIL1, CARS2, CASP3, CASP6, CASS4, CAVIN1, CCDC102A, CCDC181, CCDC34, CCDC51, CCDC6, CCDC71, CCL3, CCL3L1, CCL4, CCL4L2, CCL5, CCN2, CCNA2, CCNE2, CCNF, CCR1, CCR2, CCR7, CD163, CD200, CD200R1, CD24, CD300LB, CD302, CD33, CD34, CD55, CD69, CD72, CD83, CDA, CDC25A, CDC42EP2, CDC6, CDCA3, CDCA5, CDK1, CDK2, CDK4, CDK6, CDKN2C, CEACAM1, CEACAM4, CEBPE, CENPQ, CENPU, CEP162, CEP55, CEP78, CERCAM, CES1, CETN3, CFH, CFL2, CH25H, CHM, CHRM3, CHST12, CHSY1, CIP2A, CISH, CITED4, CKAP4, CLASP1, CLDN10, CLDN15, CLDN5, CLEC11A, CLEC12A, CLEC2B, CLEC2D, CLEC4D, CLEC4E, CLEC5A, CLEC6A, CLEC9A, CLIC3, CLSPN, CMC1, CMPK2, CMTM8, CMTR2, CNIH4, CNKSR3, CNRIP1, COBLL1, COG3, COPB2, CPA3, CPM, CPOX, CPPED1, CPT2, CPXM1, CR1L, CREB5, CREM, CRHBP, CRIP1, CRTAP, CSF1, CST7, CSTA, CSTF2T, CTDP1, CTLA4, CTSG, CUL1, CWC22, CXADR, CXCL1, CXCL2, CXCL8, CXCR1, CXCR2, CXXC1, CYB5B, CYBRD1, CYGB, CYP19A1, CYP1B1, CYSTM1, CYTL1, CYYR1, CZIB, DAAM2, DACH1, DACT1, DAXX, DCAF12, DCK, DCTN6, DCUN1D3, DDIAS, DDX56, DEPTOR, DES, DGAT2, DHCR24, DHRS13, DHRS9, DHX36, DIAPH2, DIPK1B, DIS3L, DKC1, DMTN, DNAJC12, DNAJC17, DNAJC9, DNASE1L3, DNTTIP1, DOP1A, DPCD, DPM1, DPP4, DPYD, DPYSL2, DPYSL4, DSG2, DST, DTL, DUSP1, DUSP15, DUSP2, DUSP23, DYNLL1, DYNLT5, E2F5, E2F7, E2F8, EBI3, ECI2, ECSCR, ECT2, EEF1AKMT4, EGFL8, EGR1, EGR3, EHD2, EIF4E3, ELAPOR2, ELL2, ELMO1, ELMO2, ELOVL6, EMC2, EMCN, EMID1, ENPP4, ENTPD7, EOGT, EOMES, EPB42, EPGN, ERCC1, ERCC4, EREG, ERG, ERLIN1, ESPL1, ETS2, EXO1, EXOSC4, F5, FADS1, FADS2, FAF2, FAM111B, FAM114A2, FAM117A, FAM13A, FAM171A1, FAM174A, FAM178B, FAM241A, FAM89A, FANCA, FANCE, FAR2, FAS, FBN2, FBP1, FBXO32, FBXO34, FBXO38, FBXO41, FBXO5, FCRL6, FCRLA, FECH, FEN1, FERRY3, FFAR2, FGD4, FGD5, FGFBP2, FH, FHL1, FKBP4, FKBP5, FLT1, FLT3, FLVCR1, FMN1, FNTB, FOLR3, FOSL2, FOXM1, FOXO3, FOXRED2, FPR1, FPR2, FRAT2, FRMD4B, FRY, FURIN, FXR2, G0S2, G6PD, GADD45B, GADD45G, GALK1, GALNTL6, GAS2L1, GBE1, GBP4, GCA, GCC1, GCH1, GCSH, GDF11, GEMIN5, GFOD2, GGH, GIGYF2, GIMAP4, GIMAP5, GIMAP6, GIMAP7, GIMAP8, GINS1, GINS2, GK, GK5, GLCCI1, GMNN, GMPR, GNAI1, GNLY, GOLIM4, GPATCH11, GPBAR1, GPER1, GPR132, GPR171, GPR63, GPR82, GPR84, GPRIN3, GSAP, GSTM3, GSTM4, GSTM5, GSTZ1, GTF2H4, GTPBP2, GTSE1, GUCY1A1, GYPB, GZMB, GZMH, H2AC12, H2AC19, H2AX, H2AZ1, H2BC18, H2BC5, H3C2, HACD1, HAPLN3, HDAC9, HDGFL3, HEATR6, HELLS, HELZ2, HEXIM1, HIF1A, HIF3A, HIP1, HIPK2, HIVEP1, HLA-DOB, HLA-DQA1, HLA-F, HLF, HLX, HMGA2, HMGB2, HMGB3, HMGCR, HMGN5, HNRNPF, HOPX, HOXB3, HOXB4, HOXB5, HP, HPCAL1, HPDL, HPGDS, HRH2, HS6ST1, HSD17B7, HSP90AA1, HSPA1A, HSPA2, HSPA8, HSPD1, HSPE1, HSPH1, HTR1F, HTRA4, HYKK, IBA57, ICAM4, ICOS, ID1, ID2, IER5L, IFI16, IFI44L, IFIT1B, IFIT3, IFITM1, IFNGR1, IFTAP, IGF2BP2, IGFBP7, IGLL1, IKBIP, IKBKB, IKZF4, IL13RA1, IL18, IL18R1, IL18RAP, IL1B, IL1R1, IL1R2, IL1RAP, IL21R, IL33R, IL5RA, INAFM2, INKA1, INPP4B, INTS14, IPMK, IPO11, IRAK3, IRS2, ITGA6, ITGAM, ITK, ITM2C, ITPKC, ITPRIPL1, IVNS1ABP, IWS1, JDP2, JMJD4, JMY, JOSD2, JPT2, KAT2A, KCNE1, KCNJ15, KCNK13, KDM4A, KDM5A, KDM6B, KDSR, KIF11, KIF14, KIF15, KIF18A, KIF18B, KIFC1, KIR2DL1, KIR2DL3, KIR2DL4, KIR3DL1, KIT, KLC3, KLF1, KLF10, KLF4, KLF5, KLF9, KLHL15, KLHL23, KLK1, KLRB1, KLRC1, KLRC2, KLRC3, KLRD1, KLRF1, KLRK1, KRABD4, KRCC1, KYNU, LACTB2, LAIR2, LAPTM4B, LARS1, LCORL, LDHA, LDLR, LDLRAD3, LEO1, LIMCH1, LIMK2, LIN7A, LIPN, LIPT2, LMNB1, LPCAT1, LPIN1, LPL, LRG1, LRMDA, LRP5, LRR1, LRRC42, LRRK2, LRRN3, LTB4R, LXN, LYSMD2, MACIR, MAD2L1, MAGED1, MALSU1, MAML1, MAOA, MAP2K1, MAP2K6, MAP3K19, MAP7, MAPK12, MAPK14, MAPK7, MAPKAP1, MARCHF7, MARVELD1, MCEMP1, MCM10, MCM2, MCM3, MCM4, MCM5, MCM6, MCM7, MCM8, MCMBP, MCTP1, MCTP2, MECOM, MED11, MED18, MEGF9, MELK, MEST, METRNL, METTL13, MEX3B, MFAP1, MFGE8, MFSD1, MGA, MGAM, MGAT2, MGAT4A, MICAL2, MICU1, MIMS2, MINPP1, MKI67, MLH3, MLKL, MMP28, MNDA, MPO, MPP1, MRC2, MROH6, MRPL18, MRPL39, MRPL46, MRPS18A, MRPS28, MRPS9, MS4A2, MS4A6A, MSANTD2, MSH2, MSMO1, MSRB2, MSRB3, MT1E, MT1F, MT2A, MTF1, MTFP1, MTFR2, MTHFD1L, MTHFD2, MTHFS, MTOR, MTSS1, MUS81, MX1, MX2, MXD1, MXI1, MYB, MYBL2, MYCN, MYCT1, MYH10, MYL4, MYLIP, MYO10, MZB1, NAA38, NAB2, NABP1, NAMPT, NAP1L3, NARS2, NBN, NCAPG, NCAPG2, NCAPH, NCOA4, NCOA5, NDN, NEGR1, NEIL3, NETO2, NF1, NFATC2, NFE2, NFE2L2, NFKBIA, NINJ1, NKAIN2, NKG7, NLRC4, NLRP12, NMT1, NOC3L, NOD2, NOG, NOP16, NOP56, NPL, NPPC, NPR3, NR4A1, NRARP, NT5DC3, NTHL1, NUDCD1, NUDT16, NUF2, NUP37, NUP85, NUSAP1, NYNRIN, OBI1, OLAH, OLIG1, OSBPL1A, OSM, P2RY1, PADI4, PAG1, PARP1, PARP9, PCBD1, PCDH9, PCMT1, PCNA, PCNX1, PCNX4, PCSK5, PCYT2, PDCL, PDE4B, PDE4D, PDE6H, PDE7A, PDGFD, PDSS1, PEAK3, PEG3, PELI1, PER1, PFKFB3, PGBD2, PGLYRP1, PGM1, PHF23, PHOSPHO1, PHPT1, PICK1, PIGK, PIK3IP1, PIK3R4, PIM2, PIP4P2, PIP5K1B, PKP2, PLA2G7, PLBD1, PLCB1, PLD3, PLEKHA5, PLEKHF1, PLK1, PLK2, PLSCR1, PNMT, PNOC, POGLUT3, POLA2, POLE2, POLE4, POLQ, POR, POU3F1, PPAT, PPIL1, PPIL3, PPP1R12A, PPP1R37, PPP2CB, PPRC1, PRDM1, PRDX2, PRDX3, PRELID2, PRF1, PRMT6, PROK2, PROM1, PRSS2, PRSS57, PSMC3IP, PSMG1, PSMG4, PSTPIP2, PTGDR, PTGDS, PTGER2, PTGS2, PTK2B, PTPN12, PTPN14, PTPRE, PTX3, PWP2, PXDN, PYCR2, PYGM, QPCT, QRSL1, R3HDM2, RAB20, RAB3IP, RABGAP1, RAC3, RAD51, RAD51AP1, RAD51D, RAD54B, RAD54L, RAPGEF2, RAPGEF6, RARS1, RASA1, RASA2, RASSF4, RBBP8, RBM12, RBM12B, RBM47, RBM4B, RBP7, RBPMS, RELB, RETN, RFC2, RGS1, RGS16, RGS2, RHEX, RHOU, RIBC2, RIDA, RIOX1, RIPK3, RIPOR2, RMI1, RMI2, RNASE2, RNASEH2C, RNF144B, RNF149, ROCK2, ROGDI, RORA, RP2, RPA2, RPP40, RRM1, RRM2, RRM2B, RRP1, RRS1, RSAD2, RTL8A, RTN1, RTN3, RUNDC3A, RYBP, S100A12, S100A8, S100A9, S1PR5, SACM1L, SAMD1, SAMSN1, SAP30, SAV1, SAXO6, SBNO2, SC5D, SCML1, SCN9A, SCPEP1, SCRN3, SEC23B, SELENBP1, SEMA4B, SEMA6B, SEPHS2, SEPTIN11, SERPINB10, SERPINB2, SERPINB9, SERPING1, SERPINI1, SERTAD1, SFXN1, SGK1, SGMS2, SGO1, SGO2, SH2D1B, SH2D2A, SH3BP5, SHANK3, SHCBP1, SHF, SHQ1, SIAH2, SIPA1L1, SKAP2, SLA, SLC11A1, SLC14A1, SLC16A6, SLC1A3, SLC1A4, SLC22A15, SLC24A4, SLC25A28, SLC25A37, SLC25A39, SLC27A2, SLC2A3, SLC36A4, SLC38A10, SLC38A5, SLC39A4, SLC40A1, SLC43A3, SLC49A4, SLC4A1, SLC4A2, SLC6A4, SLC6A8, SLC71A1, SLC7A7, SLCO4A1, SLCO4C1, SMAD1, SMARCA1, SMARCAL1, SMC1A, SMC2, SMIM1, SMIM10, SMIM24, SNAI1, SNAPC1, SNCA, SNRNP40, SNTB1, SNX9, SOCS1, SOCS2, SOD2, SPART, SPATA6, SPATS2L, SPC25, SPINK2, SPMIP7, SPON2, SPOP, SRBD1, SRGN, SRP54, ST6GALNAC1, ST7, ST8SIA6, STAT1, STIP1, STMN1, STOM, STRADB, STX11, STX8, STXBP3, STXBP5, STXBP6, STYXL1, SULT1C4, SVOPL, SWAP70, SYTL3, TADA2A, TAF1A, TAF4B, TAFA2, TALDO1, TAMALIN, TAMM41, TANK, TAP1, TARS3, TASP1, TBC1D32, TBL2, TBL3, TBX21, TCAF2, TCEAL1, TCEAL3, TCF19, TCL1A, TCN2, TDRD9, TEDC1, TEDC2, TELO2, TESPA1, TEX30, TEX9, TFAP4, TFB1M, TFEC, TFF1, TFPI, TFR2, TGM2, THBS1, THG1L, THRAP3, TIE1, TIFA, TIMM23, TIMP3, TIPE2, TIPE3, TIPIN, TK1, TLE1, TLR10, TLR4, TLR8, TM4SF1, TMCC2, TMEM141, TMEM156, TMEM184C, TMEM185B, TMEM200A, TMEM216, TMEM220, TMEM223, TMEM35B, TMEM38B, TMEM45A, TMEM64, TMEM69, TMEM70, TMEM86A, TMEM91, TMIGD3, TNF, TNFAIP3, TNFAIP6, TNFRSF10D, TNFRSF12A, TNFRSF1A, TNFRSF4, TNFSF8, TNNT2, TOB1, TOP1, TOP2A, TP53I11, TP53I3, TP53INP1, TPM1, TPST1, TRAFD1, TRAPPC6A, TRAPPC8, TREM1, TREML2, TRGC1, TRIM27, TRIM47, TRIM5, TRIM58, TRIP11, TRIP13, TRMT1L, TRMT6, TRNT1, TRO, TRUB2, TSC22D1, TSC22D3, TSPAN13, TSPAN2, TSPYL5, TST, TTC33, TTC38, TTLL4, TUSC1, TWNK, TXNDC5, TXNIP, TYMS, UBASH3B, UBE2C, UBE2T, UCHL1, UCK2, UGCG, UHRF1, UNG, USP11, UTP6, VAPB, VAV3, VCAN, VNN1, VSIG10, VSIG4, WDFY3, WDHD1, WDR13, WDR3, WDR86, WDR89, WEE1, WLS, WRNIP1, XBP1, XIRP2, YBX3, YES1, YJEFN3, ZBED3, ZBTB10, ZBTB16, ZBTB8A, ZCCHC14, ZCCHC3, ZFHX3, ZFYVE1, ZMYND19, ZNF16, ZNF22, ZNF367, ZNF404, ZNF420, ZNF445, ZNF487, ZNF502, ZNF521, ZNF566, ZNF625, ZNF660, ZNF672, ZNF75A, ZNF772, ZNF793, ZNF805, ZNRF1, ZSCAN18, ZSCAN21, ZSWIM6, ZWINT
